Paper: PMC6853077
Source: Rummagene, which extracts columns of genes from supplementary tables. Genes are given as human symbols even where the study used another organism, and not in the table's order.

Column: 1414-431X-bjmbr-52-11-e8950.nxml--Genes
Caption: 23.83, PBK (degree, 28.91), PTTG1 (degree, 20.26), RACGAP (degree, 24.80), and TOP2A (degree, 29.14) (**Table 2**)  Protein-protein interaction network degree and gene expression of identified hub genesCDC20CDK1CHEK1KIF20AMCM10PBKPTTG1RACGAPTOP2A
Genes (8): CDC20, CDK1, CHEK1, KIF20A, MCM10, PBK, PTTG1, TOP2A
